Paper: PMC12644134
Source: Rummagene, which extracts columns of genes from supplementary tables. Genes are given as human symbols even where the study used another organism, and not in the table's order.

Column: 10565_2025_10113_MOESM11_ESM.xlsx-13_enriched_TFs-CTCF
Genes (6): E2F6, EGR1, KLF9, ZNF148, ZNF263, ZNF740
